Paper: PMC9249435
Source: Rummagene, which extracts columns of genes from supplementary tables. Genes are given as human symbols even where the study used another organism, and not in the table's order.

Column: fnagi-14-909222.nxml--Symbol
Caption: 2754 differentially expressed mRNAs (1740 down-regulated and 1014 up-regulated) from the processed expression profile (**Table 2**)  Top10 (up- and down-regulated) of differentially expressed mRNAs in Alzheimer’s disease expression profileDown regulationS100A8RPL41RPL36ARPS29LCE1DRPS27RPL35ARPS7RPL34RPL26Up regulationSORBS3GUK1FTH1BLVRBIFITM2HBQ1TESCTYROBPSLC25A39PTMS
Genes (20): TYROBP, SLC25A39, SORBS3, PTMS, HBQ1, FTH1, RPL34, RPL35A, RPS7, RPL36A, IFITM2, LCE1D, S100A8, RPL26, RPS29, TESC, BLVRB, RPL41, GUK1, RPS27
